Gene lists read by software from the paper's tables and supplementary files (Rummagene). Names were converted to human gene symbols, whatever the organism studied; row order is not kept.

Genes (48): AACS, ACACA, ACACB, ACAT1, ACAT2, ACLY, ACSL1, ACSL3, ACSL4, ACSL5, ACSS2, ACTB, CPT1A, CPT2, CS, DGAT1, DGAT2, EEF1A1, FASN, FOXA2, FOXO1, G6PC1, GPAM, GPAT2, GYS2, HMGCR, HMGCS1, HMGCS2, HPRT1, ITIH4, MDH1, MDH2, MLXIPL, MPC1, MPC2, NR1H3, OGDH, PC, PCK1, PCK2, PKLR, PPARA, PPARGC1A, PPIA, PYGL, RPS13, SREBF1, YWHAZ
Column: pone.0135852.s006.xlsx-GenNames-Gene_Name
Caption: put in twice on the array as technical replicates. The DS2 is available in **S2 Table**  Data set 2.(XLSX)  Click here for additional data file

Genes (36): ABCB1, ADH1A, AHR, CCL2, CEBPA, CPT1A, CREBBP, CRP, CXCL8, CYP1A1, GAPDH, GSTA2, GSTM1, GSTP1, HK2, HMBS, HMGCR, HMGCS2, HMOX1, HNF1A, HNF4A, IL6, INSIG1, INSIG2, PCK1, POLR2A, PON1, PTGS2, RPLP0, SULT1A1, TBP, TPMT, UGT1A1, UGT2B7, VDR, VEGFA
Column: pone.0135852.s005.xlsx-LEM_Diff-Unnamed_0
Caption: step and two replicates for the qPCR step per condition. DS1 is available in **S1 Table**  Data set 1.(XLSX)  Click here for additional data file

Genes (37): ABCB1, ADH1A, AHR, CCL2, CEBPA, CEBPB, CEBPD, CPT1A, CREBBP, CRP, CXCL8, CYP1A1, GAPDH, GSTA2, GSTM1, GSTP1, HK2, HMBS, HMGCR, HMGCS2, HMOX1, HNF1A, HNF4A, IL6, INSIG1, INSIG2, PCK1, POLR2A, PON1, PTGS2, RPLP0, SULT1A1, TPMT, UGT1A1, UGT2B7, VDR, VEGFA
Column: pone.0135852.s005.xlsx-GenNames-Gene_Name
Caption: step and two replicates for the qPCR step per condition. DS1 is available in **S1 Table**  Data set 1.(XLSX)  Click here for additional data file

Genes (44): ABCB1, ABCG2, ACOX1, ACTB, ADH1A, AHR, ALAS1, CCL2, CEBPA, CEBPB, CEBPD, CPT1A, CREBBP, CRP, CXCL8, CYP1A1, GAPDH, GSTA2, GSTM1, GSTP1, HK2, HMBS, HMGCR, HMGCS2, HMOX1, HNF1A, HNF4A, IL1B, IL6, INSIG1, INSIG2, PCK1, POLR2A, PON1, PPARA, PPARG, PTGS2, RPLP0, SULT1A1, TPMT, UGT1A1, UGT2B7, VDR, VEGFA
Column: pone.0135852.s005.xlsx-GenNames-Gene_Symbol
Caption: step and two replicates for the qPCR step per condition. DS1 is available in **S1 Table**  Data set 1.(XLSX)  Click here for additional data file

Paper: PMC4556681
